Paper: PMC5407755
Source: Rummagene, which extracts columns of genes from supplementary tables. Genes are given as human symbols even where the study used another organism, and not in the table's order.

Column: pone.0175300.s008.xlsx-Sheet1-Name
Caption: the single gene levels and using gene-set enrichment analysis (GSEA) (Fig 2A and 2B, **S2 Table**)  Gene signatures.List of genes in the tumor microenvironment signature and their correlations with TGFB1 expression.(XLSX)  Click here for additional data file
Genes (36): ACTA2 CCL2 CCL3 CCL4 CCL5 CD163 CD247 CD274 CD3D CD3E CD3G CD4 CD8A CD8B CDH5 COL1A1 COL1A2 CTLA4 CXCL10 CXCL9 FAP FOXP3 GZMA HAVCR2 IDO1 IL12A IL12B ITGB1 LAG3 MRC1 NOS2 PECAM1 PRF1 S100A4 SERPINE1 VWF

Column: pone.0175300.s008.xlsx-Sheet1-Alternative_name
Genes (12): CCL2 CCL5 CD274 CXCL10 CXCL9 HAVCR2 IDO1 ITGB1 MRC1 PECAM1 PTPRC SERPINE1
